Paper: PMC8992528
Gene lists read by software from the paper's tables and supplementary files (Rummagene). Names were converted to human gene symbols, whatever the organism studied; row order is not kept.

Column: cdr-2-618.nxml--Target
Caption: A summary of the miRNAs that regulate Phase II enzymes can be seen in **Table 3**  DMEs of Phase II and miRNAs that regulate their expressionUGT1A1miR-141-3pmiR-200a-3pUGT2B4miR-135amiR-410UGT2B7UGT2B10UGT2B17GSTP1SULT1A1
Genes (7): UGT1A1, GSTP1, UGT2B7, SULT1A1, UGT2B17, UGT2B4, UGT2B10
